Source: Rummagene, which extracts columns of genes from supplementary tables. Genes are given as human symbols even where the study used another organism, and not in the table's order.

Genes (7): SERPINA5 SERPIND1 SERPINE1 SERPINE2 SLPI TFPI TIMP3
Column: ijms-24-14101.nxml--Inhibitor
Caption: protective properties by improving the inhibitory efficiency of a number of protease inhibitory proteins (**Table 5**)  GAG–Protease inhibitor interactions improve tissue protective functionsα1-PIBikuninITI-L chainATHCIITFPIPCIKallistatinPAI-1PN-1SLPITIMP-3

Paper: PMC10531531
